Gene lists read by software from the paper's tables and supplementary files (Rummagene). Names were converted to human gene symbols, whatever the organism studied; row order is not kept.

Genes (223): CDC42 HSPD1 ERO1A TMX1 ANXA2 PPIA HNRNPUL1 SFPQ HADH ACTN4 HNRNPC CCT5 LONP1 CCT2 GLRX5 RPL30 DDX39B PDIA6 PSAP GAPDH CSTF2 ILF3 KIF2C DHX9 HNRNPA1 TAGLN2 MDH2 RHOA RPS3 SRSF7 RANGAP1 VDAC1 ERP44 CTTN EIF3J RBM17 PON2 TUBB RPS25 CD99 RPS6 CTSB ACTG1 HSD17B10 IDH3B SRPRB CS TUFM ATP5F1C HNRNPK VCP MCM6 GLS EEF1G EIF3F RPS2 TSPO HSPA9 HM13 ENO1 PCBP1 RPS21 NUP155 SLIRP HNRNPH1 TACO1 RTN4 POTEE ERP29 CLTA PRDX3 TCP1 CCT3 GOT2 RPLP0 GRPEL1 DYNLL1 PPP1CA HNRNPF RPS3A PLEC SERBP1 UBL5 LDHB IDH3A DARS1 PCNA HNRNPA3 HADHB SLC25A6 RPS16 LGALS1 RPS11 DHRS2 S100A10 RTRAF ECHS1 VIM CKAP4 RPN2 LRPPRC RPSA FLNA RPS28 DAZAP1 COMT EEF1D RAB1A HSP90B1 FUS RPL23 SRP14 LRRC59 HNRNPD NUMA1 ERH HNRNPR CTSD SLC25A5 CORO1C GLUD1 OAT HTATIP2 HYOU1 RPL24 AHNAK DDX5 DBN1 SERPINH1 PABPN1 EEF1B2 HSP90AB1 SEC61B ACTBL2 VDAC2 TUBA1B TXNDC12 P4HB SARNP NDUFS5 COX6B1 PCBP2 P4HA1 LAMP1 PRDX1 RPS27 RPL11 PARK7 EEF1A1 PPIB BCAM SFXN1 PSMD4 RPS12 SRRT PYCR1 COX20 H3C13 RPS20 RPS17 ATP5F1E RPL22 SHMT2 DHRS4 LDHA HNRNPA2B1 MIF HNRNPL CPSF6 SNRPC LGMN VDAC3 CALR COX5A TXNDC5 CFL1 RAB10 ACTN1 U2AF2 HNRNPUL2 RPN1 TMED7 RPS5 MRPS18C PPIF RPS14 LMNB1 RPLP1 ILF2 MATR3 PKM RPS15A HNRNPU HCFC1 CCT4 RAC1 COXFA4 HADHA OCIAD2 PTBP1 EIF3G MRPS6 SRP9 SRSF3 DEK PDIA3 NPM1 HNRNPM MANF RDH11 DDX39A EIF4A1 CCT8 HNRNPDL TUBA1C NONO ATP5PO MINPP1 PHB1 RACK1 HNRNPAB PRDX5 MTHFD1L
Column: elife-73913-supp2.xlsx-A_DACone_10-modified_cysteines-Gene

Genes (227): PGRMC2 NUCLEOLIN KPNB1 NONO RPLP1 GANAB VCP LAMP1 HNRNPA1 SRP14 DDX39B DBN1 DYNLL1 RPS25 VDAC2 SNRPB SEC61B LRPPRC ACTN4 SF1 P4HB HSPA9 PPT1 LMNB1 ACSL3 EIF4A1 ERP29 SF3A3 NUMA1 COMT PQBP1 HNRNPD SRSF7 UBE2D3 ROMO1 HNRNPF DDX39A KPNA2 HNRNPM TOMM70 EEF1A1 HSP90B1 TUBB SRSF6 TSPO PLEC HADH RPL11 ERH POTEI RPS5 SMC3 GARS1 VIM SCP2 SAR1A LOC102724023 AK2 TXNDC5 TUBA1B EEF1G SRPRA HNRNPL HNRNPC RPL22 RAB35 SLIRP HNRNPA2B1 RPS3A HNRNPA0 ACTN1 RAB1A TUBA1C B2M ERO1A TXN2 GPC1 RPS11 SFXN1 RPS28 RPS16 RPS3 HSD17B10 RPS14 FH RANGAP1 VDAC1 RPN1 SNRPC CNPY2 HNRNPH1 PGRMC1 TMX1 ANXA2 DAZAP1 EIF4B RPS4X SLC25A5 SRP9 ETFA HSPD1 GLS RPL27A PDIA3 PKM CS COX6B1 LMNA LGALS1 ATP5F1E PABPN1 CTSB HNRNPK RPS17 EIF4A3 RACK1 PRKCSH RANBP1 POTEJ RPS20 RPSA LONP1 PNPT1 EIF3D PSAP XRCC5 CCT7 EIF5A LDHB MANF HNRNPDL RPS15A GRPEL1 MDH2 TRA2B SARNP HNRNPA3 FKBP2 RPL30 SNRPD3 CTSC H3C13 PDIA6 HIGD2A RPS2 PRDX4 CCT3 SFPQ CHCHD5 POTEE PYURF HSP90AB1 SERBP1 CD59 PCNA RPS21 CCT4 STOML2 TMED7 TUBA1A TCOF1 RPS12 VDAC3 UQCRHL CCT6A TAGLN2 SRSF3 ECHS1 U2AF2 MRPL54 HNRNPU RBM25 HADHA OAT DHX9 ACAT1 DHRS2 TUFM EIF3J ILF3 GOT2 CTSZ ACTG1 OCIAD1 PPIA PPP1CA PHB1 RPL12 CFL1 ACTBL2 TCP1 HNRNPAB ERLIN2 DDX5 CKAP4 RTN4 SERPINH1 CALR EEF2 RPL23 SRSF1 RPLP0 TARDBP PRDX3 H3-3B CBX3 RPS29 PRDX5 S100A10 GALNT2 FUS MAGEA4 FLNA OCIAD2 TIMM13 RBM17 CYB5R3 PA2G4 RHOA EEF1B2 NPM1 LRRC59 LOC102724594 ILF2 PRDX1 MATR3 MAGOH
Column: elife-73913-supp2.xlsx-B_DACone_11-modified_cysteines-Gene

Genes (97): ACTC1 ATP5F1A SFXN1 HSP90B1 RAB1B SLC25A5 PTBP1 HNRNPA1 CFL1 DST PKM HNRNPA2B1 RPS4X PPIB NDUFB10 HSPE1 SLIRP SSR2 SMARCC2 EIF4A1 TUFM FLNB ILF2 ANXA2 RTN4 VDAC2 SEC61B S100A10 RPS5 VDAC1 ITGB1 PHB1 TMED7 LRPPRC ECHS1 TUBA1B DPM1 DHRS2 HNRNPU RPS3 CPSF6 HNRNPH1 GLS RTN3 PHB2 P4HB RPS16 DYNLL1 RPS17 H2AC19 TRAP1 ACTB HNRNPM TMEM14C TMED2 PRDX3 LGALS1 COQ9 H4C1 HSPD1 H2BC14 ATP5F1B RAB1A ATP5PD HYOU1 COX6C CPSF7 RPSA HIGD2A NPM1 ERP29 HSPA5 PDIA6 NONO DDX39B EEF1A1 MDH2 PDIA3 CALM1 TIMM44 KHSRP ATP5MG OCIAD2 SERPINH1 HNRNPF VIM RPS28 RPS19 KPNA2 TPM1 OCIAD1 PLEC RPLP0 TOMM22 CALR CLTA HNRNPK
Column: elife-73913-supp2.xlsx-C_DACone_10-modified_lysines-Gene

Genes (47): TUFM SERPINH1 SNRPD3 TFRC ALDH2 HNRNPA2B1 ITGB1 ATP5F1B P4HB ACTB ACAT1 H4C1 ERP29 H2AC19 CPSF6 PDIA6 RPS25 HSPE1 HSP90B1 EEF1G HSPA5 ACTA1 PTBP1 ACTC1 SNRPB VIM EIF4A3 LMNB1 LRPPRC ABHD10 NPM1 HNRNPL ATP5F1A HSPD1 OCIAD2 PLEC ECHS1 SRSF7 PDIA3 HNRNPA3 EEF1A1 HADHA PHB1 UGGT1 PPIA ALDH1B1 S100A10
Column: elife-73913-supp2.xlsx-D_DACone_11-modified_lysines-Gene

Genes (141): SLC25A5 RPN1 RPS5 VIM ACTN1 RPS28 PRPF3 OAT TAGLN2 HSPA9 HNRNPA3 TCP1 DYNLL1 RHOC COX6C FUS MDH2 HNRNPD HSPE1 SRP9 RUVBL1 PPIA MIF VDAC3 HNRNPA1L3 RTN4 HNRNPA1 NDUFA8 ATP5PO GLRX5 PCNA SRP14 COX4I1 ANXA2 S100A10 RPLP1 PRDX5 SERBP1 LGALS1 HSP90B1 CALR NPM1 HNRNPF TIMM44 HNRNPM DDX39A RPS16 CPSF7 RPL30 RPS15A VDAC1 LRPPRC MINPP1 ERP29 NONO RPL23 HSPD1 CCT8 RPS11 ATP5F1B EEF1D LAMP1 OCIAD2 HNRNPAB NRAS HNRNPK HSD17B10 ERP44 CFL1 PCBP1 HNRNPR CCT2 VDAC2 HYOU1 RPS3 PKM PRDX3 PLEC P4HB HSP90AB1 RPL24 FLNB H3C13 TUFM PCBP3 HIGD2A ITGB1 PDIA3 TMX1 RANGAP1 DDX5 HNRNPH1 PDIA6 TUBB4A ATP5F1C SHMT2 HNRNPDL CCT4 DHRS2 RPSA MANF SERPINH1 RPS20 PARK7 RPS12 HNRNPA2B1 ACTN4 TUBA1B EMC1 AHNAK POTEF COMT TOMM22 VCP CORO1C TSPO TXNDC5 ACTB ACTA2 EIF3F RAC1 CKAP4 EIF4A1 FLNA EEF1A1 ECHS1 CD99 SSR2 CTSB GAPDH RPLP0 TRIM28 SNRPC MRPS6 HNRNPU EEF1B2 RAB1A SLC25A4 SSR4 PHB2 PHB1
Column: elife-73913-supp1.xlsx-A_DACone_10-modified_aa-Gene_Name

Genes (165): POTEJ CCT4 MATR3 SRPRA SNRPC RTN4 ACAT1 HNRNPD ME2 LAMP1 LRRC59 LGALS1 ATP5F1B TSPO RPS16 SF3A3 MANF NONO CD59 HNRNPDL RPS28 RANGAP1 TCP1 TUFM TOMM70 TMPO TUBA1B AK2 TAGLN2 VDAC1 FLNA MRPS18C VDAC3 PDIA3 RPS11 ACTBL2 FLNB EIF4A1 OCIAD2 HSPE1 SARNP SYNCRIP MRPL27 VCP HNRNPK HNRNPU PABPN1L PYURF SRP14 EEF1A1 OAT SNRPB PDIA6 ROMO1 TXN2 SOD2 ERO1A H3-3A RPS12 CCT6A SLC25A4 RAB1A PRDX1 MDH2 H3C1 SRSF7 ACTA2 DHX9 TXNDC5 SMARCC2 ANXA2 HSP90AB1 HMGN2 DYNLL1 DHRS2 SLIRP LRPPRC SLC25A5 TMX1 EEF2 ERP29 RPSA RPS5 CTPS2 HADHA SNRPD3 RPS25 CDC5L RPS4X TUBA3C HADH SHMT2 ILF2 H3C13 ITGB1 PKM PLEC SERPINH1 RPL23 KPNA2 EEF1G VIM HNRNPM EIF3D RPS20 HNRNPA2B1 RACK1 EIF4A3 PPIA RPS3 SMC3 LDHB RANBP1 HSP90B1 VDAC2 ECHS1 TUBB4A HNRNPH2 SRSF3 ACTN1 U2AF2 GPC1 CTSB UQCRHL SERBP1 HNRNPH1 HNRNPF HM13 CFL1 CS HSPD1 RPL22 DDX39B CCT7 PHB1 AHNAK HNRNPA3 RHOC STOML2 PRDX3 PSAP NUCLEOLIN RPLP0 TFRC ACTB TARDBP GLS CALR HNRNPA1L3 P4HB RPN1 ACTN4 SFPQ ABHD10 HNRNPL HNRNPA1 POTEF PABPN1 NPM1 HSD17B10 B2M HNRNPAB DDX39A PNPT1 SRP9
Column: elife-73913-supp1.xlsx-B_DACone_11-modified_aa-Gene_Name

Genes (2163): DDX50 HIBCH PSMC3 ERLIN1 EEF1A2 MRM3 MAK16 ATL2 PLXNB2 RPL10 COA4 PLEKHA5 NSFL1C GAPDH GPD2 COPZ1 TOX4 GNAT3 ACTC1 NDUFS3 SFN PHC2 GNA13 PAOX AKAP12 MRPS22 AATF TMEM87A MRPS18C ISY1 SEC22B PGRMC1 COX7A2L RBMXL1 PRDX6 RFC5 AIMP2 CENPP CKAP5 PHB2 CACTIN XAB2 GTF3C1 RPS4Y1 ECH1 NLN UBAC2 VCL TOR1AIP1 HDGFL2 RPL36 CMTM3 TPX2 GNA11 HSP90AA1 NUP54 H2AX ARID1A IMPDH2 SCFD1 ADD3 CRTAP MCM4 RECQL MRPL13 MICU2 STMP1 LMAN2L SMARCA4 NNT ATP6V1A SUCLG1 DPM1 PPIF FKBP4 MRPS27 HSD17B12 LAMTOR1 RPS3A CANT1 ALDH1B1 TJP1 HSBP1 ZFTRAF1 YWHAZ SSR4 SRSF3 FDX1 GALNS RAB34 HM13 TFAM TXN ACTR10 TNPO2 STT3A RNF2 RMDN3 PDLIM7 EXOSC8 PTRH2 CASK UQCC1 SNRPD3 RBMS1 POLD1 BAIAP2 MYO1C SUMO3 TMED2 TATDN1 THYN1 NEFL MATR3 HK1 SIL1 RPL35A LONP1 RPL10A LIN7A CPT2 TFG SFXN1 MXRA7 CS ABHD11 ARPC1B ANP32A YWHAB TMX3 BTF3 DHX15 BCL2L1 CAPRIN1 RGPD8 TPM4 ATP5F1E HGS NDUFS1 PSIP1 DBT NSA2 SH3BP4 KHSRP PSMD7 EXOSC7 LAMB3 CT45A6 ACAD9 VAPA CSTF3 CDC73 RMDN1 TOP2A RAB6B ABCF1 ATP5PB COX6A1 POLDIP2 TMEM165 SLTM TMCO1 LMO7 RRAS TMED10 TIMM13 SLC25A12 TMEM14C PKM RHOA RPS29 FUBP1 COX7A2 HSPA13 RBM17 DRG1 HADHB SNRNP40 RPS6 SFPQ CTSB CTNNB1 PHB1 MRPL45 MTX1 TUBB MEAF6 PTGES3 ANXA2 NHERF1 PSMB1 NIP7 SUCLG2 PSMA2 SUB1 EFTUD2 MRPL39 PPIB ERP29 PNO1 EIF3H ARF4 CDK5RAP3 HSDL2 GPX8 ACSL1 ZNF638 AGK NCEH1 TMED4 PNPT1 MIMS1 EPHX1 OGDH PDLIM3 RAB1B WFS1 RSL1D1 PPP1CB TXNDC5 COPS8 SNRNP200 P4HA1 NUDT1 MRPS18B NCKAP1L PFDN1 HDAC2 HEXB RPS14 MGST3 ZNF598 ERP44 HTATIP2 MMGT1 RPL6 PLEC KARS1 ANP32D ZNF326 RPL19 PARD3 LSG1 GLYR1 EIF2B3 SUMO2 KRT18 RRM1 DDTL LAMTOR2 CCDC86 SRP72 PRKAR2B THOC2 SCFD2 ACSL4 MYBBP1A ALB SLX9 MRPL47 NDUFV1 NUP37 PRPF8 LRRC59 RPS16 CHCHD3 USP10 YARS1 ANXA5 STXBP2 XRCC6 PPIH BZW1 PRPF19 PFDN5 RPS19 MRPS35 EIF1B SLC12A7 RPL22L1 MRPL30 PRPF6 RPA2 LRRC1 COXFA4 MBNL2 MGST1 IPO11 DDX46 RAN TOMM7 CRELD2 GEMIN5 MOGS NIPA1 RBM10 ILF2 MTERF3 FUBP3 DDX5 SERPINE1 NFAT5 ACTL6A PDIA3 SNX2 HNRNPD USO1 NBN PABPN1 DST RPP30 EBAG9 COQ9 CACYBP KHDRBS3 TRMT112 KPNB1 UBB ACTA1 GMPS EHD4 ALCAM P3H3 MARS1 LSM6 NDUFA6 EIF4A1 FERMT2 ABCD3 B3GLCT PPT1 CYC1 EEF1B2 TIAL1 PSMC2 CPSF7 PDLIM4 H2AZ1 CCT7 SMARCE1 CSDE1 CSPG4 ELAVL1 MPST HIRA SYNE2 MFAP1 BAD MRPL52 PRDX5 AMIGO2 HSP90AB1 CCAR1 MYL6B MPHOSPH6 MAT2A ILF3 CFL2 FABP5 CYB561D2 HSPB1 RBM7 COPB1 DARS2 SRSF2 SCP2 TMEM109 MRPL58 CLINT1 PDIA4 SIN3A DCUN1D5 RTCB STX5 ZNF433 TSFM RAD1 DNAJB12 XPO1 TPM1 HNRNPF NUP58 RANBP2 HNRNPH1 GATAD2A CDIPT EHD2 CNN1 WDR5 DDX39A APOBEC3C HDGF SNRPA CHD4 ACTR3 CKS1B NUP160 CDV3 SERBP1 PIP4K2C TMX2 ATP6AP1 INTS3 NUP205 CDC42EP1 IDH3A RCOR3 RRP12 AGPAT2 HSPH1 GLB1 H2BC12 EMC7 NR1H2 RNPS1 RAB3B MRRF CCDC47 LSS FUNDC2 RPS23 ZYX FADS2 RPL39 NUCLEOLIN UNC45A NOC4L RPS8 MRPS26 TMPO DDX42 CSRP2 ATAD3C PSMC1 CNOT1 NOP58 PTBP1 C5orf15 HSPE1 GIGYF2 NHP2 DNTTIP2 COA7 TPD52L2 ST13 AGPS LMNB1 NUP214 MAIP1 RANBP1 RTN4IP1 LMNB2 RAB5C LASP1 MYO1B MMUT CALR RPL34 SAFB SF3B5 NT5C3A AHNAK2 HADHA TIMCC RFT1 PSME3 TIMM17B P3H4 CLPTM1L DDX24 ZNF185 NES CDC42 NDUFS5 PDRG1 XRN2 RAC3 RAB18 ARCN1 H2BC14 RING1 CPA4 MAP2K1 PPP1R18 CD109 TYMS CTNND1 EIF5A H2BC11 H2AC20 C1D RPL35 RAB5B PDCD11 SF3A2 SNRPC PRDX2 RHEB RPL31 ATP5MK FAHD1 TUBB6 CCAR2 H1-1 COPG1 FAHD2B MRPS23 ATAD3A ERC1 AK3 MRPS11 IGF2BP2 CLTA POLR2A MVP DNAJB1 TTF2 COX20 PPP1CC STEAP3 STIP1 ADH5 ATP6V1F EMC1 NCBP2 RPL13A EPB41L2 HDAC1 TOMM22 SEC61B RBM4 CAP1 MRPL27 TEAD1 ZC3H14 MYO5A CLIC4 SUMF2 CYCS PDHB UQCRC2 GET3 RCN2 GNAS FAM162A MPRIP PSMD8 ATP5PD SUCLA2 MRPL46 ORMDL2 BAG2 SCAF4 PUF60 STMN1 TMED7-TICAM2 SRSF4 MKKS GTF3C4 VDAC1 MAOB ATP5MC1 TUBB4A PSMD12 TIMM50 PROCR PCBP2 SYMPK CENPB PARK7 POLR1A MRPL37 BCAT1 DHCR7 HINT2 HSPA12A RPL21 GIPC1 NDUFB10 GMEB2 TMSB4X ERGIC3 SMS CCDC134 AP2B1 ELOB KRT86 ATAD1 RBM4B RBM14 SLC5A6 MYL12B SNRPE ASPH TRMT61B ATP5MJ TUBA1C BAX TPR LRPPRC CBFB PSMD1 POTEI EDF1 RBM14-RBM4 SEC61A2 KDELR2 NNMT FH LGALS1 EFHD2 POLR1B BCS1L DNAJC3 BCAS2 SNRNP70 TRA2B GAA CELF2 MMAB DYNLL2 EIF2AK2 NME1 ALYREF FASTKD4 PDS5B NENF DNAJC19 ZC3H18 PLOD2 CSTF2 RAE1 PIR SLC1A5 ACTR1B ETFB UQCR10 SGPL1 DDX20 ALDH1A2 CTSD IARS2 ATP2A1 SCCPDH NIPSNAP3A CYB5A GPC1 PDS5A COPE GAR1 RAD23B DNMT3A SNX8 RPLP2 MCM7 POLR2E BCLAF1 CLIC2 MACROH2A1 RRP9 GPNMB HARS2 POLR2L VPS45 GATC IER3IP1 SART1 RTRAF SRRM2 SEH1L EIF3L NAPA CAMK2G MISP PDHA1 EIF1AX SPTAN1 HNRNPU SMARCA5 UFL1 CAVIN2 BRD8 LAS1L EWSR1 LAMTOR3 HNRNPA2B1 NT5C1B-RDH14 TLN1 EIF4E XRCC5 EIF3D GATB L1CAM DCTN2 WDR1 PCBP3 TUBG1 ACTR6 EMD MRPL14 TOMM70 CELSR1 SMARCD2 RPL18A NAP1L1 NCBP1 ATP5F1A DAD1 P4HA2 NAGA MRPL16 POTEE TOX3 SRSF6 HCFC1 FKBP9 ECI2 EIF4A2 PDPR TMED7 PPP1CA PDAP1 RAB5A CHLSN NDUFAF7 VDAC2 ERO1B ELMOD2 DHRS4 LDHB CMC2 ATP1B3 TMEM126A SHMT2 NOMO3 ATXN10 DAPK3 COQ7 PLAA ALG5 ATP6V0C COX16 PTK7 PLRG1 EIF2S1 ALDH7A1 ABLIM1 RPL30 ARL8B DARS1 RFC4 ALDH9A1 GNB1 TFRC FANCI CYP51A1 POLR2J HMGN3 PRPF4 CLASP1 RPL17-C18orf32 USP7 EIF5B GRSF1 PTRHD1 SCAF11 DSTN SNW1 MRPS30 ALDH18A1 RCN3 NOP9 PPP1R9B ANP32B GRHPR MIPEP QARS1 G3BP1 LLGL1 MRPL18 VARS1 SEPTIN10 NDUFS6 ELOC RPL12 GPI RPLP0 VASP COMTD1 SSR1 MRPL55 TCERG1 CD44 LGALS3BP CLU CAPZB MICOS13 MSN SLC25A18 SAMD4B EIF4G1 PKN2 MRPL50 SLC12A2 MICU1 AIFM2 GSDMD SCD5 MRPS7 GOT2 TXNDC12 BET1 GABARAPL2 ATP5MF-PTCD1 PRDX4 CUL2 ERBIN DHRS2 IDH3G POGLUT3 HTATSF1 MRPS6 PDCD5 RAP1B MDFIC SLC25A6 PCDHB5 PPIL1 PEX14 UQCRQ KGD4 RTN4 DTYMK SPTY2D1 TLN2 RFC2 PMPCA PMPCB EZR RPL27A U2AF2 DAGLB GBA1 SPTLC2 METTL15 UBE2N EIF6 DLD SLC33A1 TACC1 BRK1 FAM50A DDB1 RAC2 ALDH6A1 DLG1 IDE RPS27L RCOR1 MARCKSL1 YWHAQ NEFM FKBP7 THY1 COX15 SP1 IKBIP SNX18 LARP1 UQCRHL VMA22 FLNA GHITM POLD2 RPS18 ADD1 ATP2A2 NDUFS8 SNU13 GOPC TRMT10C EIF2S3 SNRPA1 DPY30 GSTK1 ARPC5L TAF4 PSMA5 POFUT1 ACTBL2 TUBA3C SF3A1 SMC1A PDXK TNPO1 API5 NFS1 MCM6 PON2 RRP15 KRT8 TGOLN2 G6PD GATAD2B AP2M1 SYF2 RPL14 EXOC7 DDX3X CSNK2A2 TCOF1 IGF2BP3 CNBP NUP88 PSMA4 PVR SF3A3 IMMT ABCB7 HLA-A AIMP1 WDR33 PAM16 MALSU1 CCT8 GSR UGGT1 HSPD1 NUP35 MYCBP SLC52A2 ZMPSTE24 CDKAL1 PAM OS9 RAB11A CDK2AP1 RSF1 TACO1 PGAM1 NFIC SPTB TRIP12 RPS11 PIGT SRSF11 NDUFAB1 ACADM MTHFD1L AP1G1 GLS NDUFAF3 SF1 WDR12 RBM26 FLNB RPRD2 PPP1R10 STRAP SRP14 ORMDL1 GEMIN4 IK MRPL17 NACA PRKRA POLR2D SARNP UQCC2 TIMM17A MPDU1 TRIM28 UNC93B1 DNAJA1 UQCRB MGME1 RNH1 PIGS PCMT1 HIGD2A PSMC4 MRPS10 YWHAE MTCH2 CNN2 MCTS2 ARHGDIA RALA TUBB2B DCAKD PDP1 FLNC MRPL3 RPS19BP1 MFN2 TP53BP1 PYCR3 HSD17B11 BTF3L4 EIF4G2 SMARCA2 MDC1 SGTA MAN1A1 LMNA GGA2 ATP1A1 TFAP4 LSM4 ANXA1 MSH2 TMEM43 DNAJA2 MT-ND4 TCF7L2 ACAA1 TPST2 ACOX1 INTS7 LUC7L3 SRP9 RPRD1A HNRNPDL SPARC UBE2G2 MTIF2 UTRN RPS28 TIMM9 VAPB RAB11B MIF SRSF1 HNRNPK HAX1 HACL2 SKP1 NEDD8-MDP1 UBXN4 GABARAPL1 MTREX SEC11C MED18 ZC3H13 SEC63 RBM42 CHMP6 RBM22 PRDX1 NSF EIF4B NOP53 STX7 CAPNS1 EIF1AY MCM3 ANKRD17 RBM15 HMGA1 VPS35 H2BC13 GSTO1 SACM1L RAB23 MRPL1 SCO1 RIDA NCLN RHOG SFXN4 UGP2 DIABLO CDH2 LUC7L2 PTPRF LIMA1 NDUFA10 WDR43 EIF3CL MYADM FDXR COL3A1 VAT1 AARS2 ORC5 IDH1 ITSN1 COX6B1 CNPY3 TIMM44 NPEPPS LRPAP1 RPL8 GNS TIMM21 MCRIP1 GBF1 TPT1 MACF1 PLIN2 EEF1G WDR3 PLEKHG3 PTBP3 RBM12B YWHAG MYH9 PTP4A2 APMAP ZFR GORASP2 SLC35F6 AGFG2 RPA1 PIGK MDH2 NOP16 RUVBL2 RAB35 SMC3 PNN GCDH SURF4 PSMD13 TMSB10 AASS TPI1 ACOT13 PFN1 INTS5 LYRM7 H3-3A MARCHF5 MRPL53 MRPS28 NIPSNAP2 GNAI2 ARFGAP1 TBC1D20 EIF2S2 RPS10-NUDT3 CKB POTEF CSTF2T HDHD5 POLR2G CIRBP RPL11 RPS15A WDR18 DDX1 KIF22 RALY ARID1B YTHDC1 SNRPG MLLT11 STOML2 HSD17B4 CREG1 MAGEB2 SMARCC2 EIF3A RAB11FIP1 LUC7L FKBP2 ACTR1A IARS1 PHGDH CSNK1A1 CCNK AP3S1 COTL1 TNS1 MTLN TUFM RAB13 ACBD3 TFB2M EMC10 LMAN2 COX5B PSME1 ERAL1 TNPO3 TCIRG1 NELFCD EIF4H UBA1 PTPN2 FOXRED1 GLRX5 CAV1 ACSF2 ATP5PF SPTBN1 SAP18 NIPSNAP1 HNRNPCL2 PAF1 GTF2IRD2B NOP56 NOP10 HNRNPA1 CWC15 SYNCRIP SNRPD2 ARHGAP1 CHERP NELFE NOC2L RAB2A PQBP1 RPL3 TECR TMX1 GTPBP10 RPL7A KRT75 DHX9 EIF3I ITGB5 CHMP1A VCP GALNT2 RALYL VPS28 NUP62 RDH11 EPB41L3 RARS2 RGPD3 COPA CYB5R3 GUSB STAG1 EIF4G3 NUDC CLPX ARF6 ALDH1L2 FUS LPCAT1 GARS1 RPS27 POTEJ ACAP3 S100A11 CORO1C STK24 GPT2 TMEM33 SLC3A2 SEL1L MRFAP1 ERO1A KPNA3 TERF2IP PCK2 RCC1 DDOST TPD52 KPNA6 SSB FAM20B EIF3K TAF6 TRIP13 GOSR1 CKAP4 PDHX HACL1 PDE12 GOLPH3 STX4 TXN2 SDHA MCM2 INTS2 TMPPE COX17 DERL1 EXT2 SMARCC1 SMC2 DNAJB11 ACTA2 ACIN1 SETSIP PRR3 RAB14 PLIN3 HNRNPL UQCR11 LETM1 EIF3E ARPC3 ALDH2 RPL26 RAB10 HNRNPA1L3 UBQLN4 EHD1 HNRNPC TENM3 GCAT RUVBL1 NUP188 RPS13 CAT REEP6 MED25 PXMP4 PCNA SDHC SNRPD1 KHDRBS1 GANAB COX7C TRAP1 ABHD10 PCYOX1 HNRNPH3 CSRP1 CAPZA1 SF3B4 AAMP TACC3 DDX39B NUP93 PRPF3 HSPA5 CCT3 OXA1L SF3B2 UBL4A NPM1 PRKDC TUBAL3 HMOX2 NME2 TSPO CCT2 VMP1 FKBP3 HSPA4 POR CYP20A1 RPL5 PSMD6 YBX1 PEX16 CHCHD5 CBX3 SEPTIN7 CLPTM1 RBBP7 SFXN3 SLC25A17 BMI1 ATP5F1B CALU ARF1 CTNNBL1 PA2G4 OGT SLC25A32 ALDH5A1 ACTB MRC2 TOMM20 ALG1 REEP4 EIF3G RAP2A LACTB GOLGB1 HNRNPR ETFA SLC25A4 SUPT16H ACADSB CELF1 TPM2 ZMAT2 LRP1 DAB2 LDHA SRI TMEM209 CCDC167 PSMA7 CFAP20 THRAP3 RPL9 MRPL43 H2BC3 PKP4 YTHDF3 RAMACL CAVIN1 DECR1 MINPP1 PGK1 SLC25A24 KDM1A HMGB1 NDUFB6 IST1 MRPL49 RPS7 CHCHD1 ISCU IMP3 EIF3M SAFB2 COX6C MT-ND2 H2BC5 NAPG SPCS3 RBBP4 NUP155 TONSL SLIRP RPS15 SDF2 AIFM1 NEXN RCC1L ALDOA MRPL41 MFN1 PABPC4 HBA1 MDN1 TMEM161A GNAI3 RBM39 TMEM106B GOLT1B SLC25A13 SLC2A1 SF3B1 VIM UQCC6 MPP2 TAF8 ZNF148 MAGEA4 GCSH NUP85 GPS2 HNRNPH2 NDUFS2 ACTG1 PDIA6 CHORDC1 UTP18 JPT1 DYNLRB1 TGIF2-RAB5IF HSP90B1 IPO9 ASCC2 SLC25A15 SRP54 ADNP SCO2 IQGAP1 TPP2 LOC107984156 SLC39A7 BCKDK DDX21 ERG28 MAVS ELF1 MIMS2 MAOA RDH14 POLR1E PCBP1 ISOC2 MPC1 LSM2 RRP1 SUMO1 BRD4 DEK DBN1 GATAD1 TIMM23 MRPL40 PRC1 RBM3 AUP1 TARS1 COLGALT1 ACAA2 MRPS31 TST POLR2I ARPC4 EMP3 SDHD MRPS2 HMGCL CDC5L PIGO CLTCL1 SDF2L1 SSR3 RPS27A AMFR LRGUK NUDT21 PSMD3 DAP3 B3GAT3 SLC12A4 SLC25A10 LGMN PSMB2 RPL22 MED29 PAK1 H1-10 SFXN2 TCP1 HELLS EXOSC3 LAP3 GRPEL1 EXOSC10 PLOD1 ACTN4 CTSA GOLIM4 PFDN6 PSMA1 PABPN1L MPC2 ATP5MG GRPEL2 REXO2 SMNDC1 PSMD11 ARL6IP5 TSLIG3B PDCD10 CAPZA2 COPS4 SLC25A29 OXCT1 RPL37A PSMD14 RPS2 ATP5IF1 B2M COL6A2 RPL7 HSPA2 ITGAV EMSY CLPP ZC3HC1 PACSIN3 PRKAA2 MRPL42 P4HB MBOAT7 ARF3 ACO2 CISD1 TUBB2A HSPA9 EIF3F NPM3 HSPA1A NUMA1 EIF3J PGAM5 GOT1 CTSC TMEM97 PRCP NUDT9 MRPL33 RPL32 PRMT1 S100A6 RAB3D SLC16A1 TXNL1 OAT RCN1 GSPT1 TRIP11 TARDBP LARS1 SET TOMM40 BICD2 LUZP1 JUP RPS12 ROMO1 APOO NCSTN DNAJB14 SYAP1 ECI1 MRPL21 MTX2 NDUFA12 ATP5PO SORBS3 HDLBP ERH TRIP10 PLPP1 OCIAD2 ME2 NUP107 POLR2C RPL18 WAPL DDX10 PSMC5 YARS2 RPL24 ADRM1 OCLN TXLNA SPTLC1 SV2A SPRYD4 KIF5B RAB7A RAVER1 MCAM PCK1 SRP68 NOLC1 MCCC2 RAI14 MKI67 RHOT2 NAT10 ZC3H11B RALB NCAM1 MTRES1 DDX47 RANGAP1 TMEM258 SEPTIN9 USP14 ARF5 LARP4 PCGF6 CTNNA2 SLC25A5 PSAP CCDC124 ADPGK PRRC1 SEPTIN2 SERP1 TUBA1B BUB3 RPL38 ERLIN2 CMC1 HIBADH AHNAK SEC61A1 HYOU1 ECE1 SARS2 BCCIP SEC31A TMEM50A FASN PSME2 MTFR1L H2BK1 MIA3 NONO DLG5 ATAD2 HADH SSBP1 PLD3 RPL23A ACADVL MRPS9 RPS21 SRRT UQCRC1 RBMXL2 AXL PPP2R1A CTR9 PRKAA1 AP2A1 POLR2B IL18 ENAH SYNPO COX4I1 ARL2 PBRM1 PPP4R2 ATP5MF CPOX RPSA SMDT1 NUP133 CENPH FKBP10 LSM7 EIF3B RDX DUT MBNL1 CEBPZ SON COQ8B RAB11FIP5 ACTR2 H3C13 ESYT1 MANF GFM1 PSMD4 DHRS7 PALM2AKAP2 RPS24 ASAH1 DHX36 NUCB2 MYH10 YY1 GNG12 LSM8 MRE11 BANP DNAJC10 ATL3 EXOSC9 ECHDC1 IPO7 ATP5F1C MRPS18A CTNNA1 SNRPB WTAP SMU1 TMED5 PICALM CALD1 GGH CD320 EEF1A1 PLOD3 GTF3C3 PTGES2 ZC3H11A NDUFA7 ENO1 PSMC6 SOD2 BCAT2 ADAR RPL4 ABHD16A NUSAP1 SNRPF VIRMA WDR82 CD99 CNNM3 ACAT1 ACSL3 EEF2 MPV17 CDK13 CUTA MAGED2 CNP PPHLN1 FBL PXMP2 SDF4 CPSF2 SPTBN2 TEX261 HSD17B10 IDH3B NOA1 SACK1H APP KIF2C GOLGA7 G3BP2 SF3B3 TOR1AIP2 SRSF5 CYFIP1 MBD3 KRT14 EIF4A3 TFIP11 USP39 NFYC HSPA8 TPM3 PITRM1 FXR1 NDUFV3 MAN2A1 ARL1 PDIA5 FAF2 HSF1 SPCS2 RPS20 ERGIC1 POLE3 THEM4 BANF1 TAGLN2 RBMX SF3B6 COA5 ROR1 CLIC1 SCRIB RHOC YLPM1 NPC2 CDC50A AFG3L2 ITGA3 DLAT GSTP1 ATOX1 ALDH4A1 REEP5 UFD1 ALG11 SDHB NPTN ABCE1 RPL13 ISCA1 CPSF3 SSR2 RBM5 IGF1R PFN2 PITPNB CLTC PATZ1 RACK1 BYSL THBS1 PODXL SEC11A EEF1D LOC102724023 OPA3 ACOT2 HMGN2 RPL28 RPN2 CDK12 TPP1 ANO10 DNAJC8 POLDIP3 RBM15B GPAT3 HNRNPUL1 DAG1 NUP98 SLC25A11 COMT CSNK2A1 VAMP7 TSPYL1 CTBP2 MAP4 SEPTIN6 PRDX3 MT-ATP6 WBP11 RAB32 PLGRKT PSMD2 SRSF7 DBI BCAP31 ACTN1 DNMT1 FXN SLC39A10 EPRS1 RPS10 RRAS2 MRPL19 TIMM8A KPNA2 PTBP2 CSE1L HNRNPA3 DNMT3B TMEM14A OPA1 DAZAP1 DDRGK1 SCAF8 MTHFD2 MRPL10 NDUFA5 HNRNPAB CTTN EXOSC1 SERPINH1 STAG2 RABL3 RAB1A SLC25A3 H2BC1 CBX1 UBA52 H1-4 CCNA2 PTPN1 SRPRA CEPT1 DYNLL1 BOP1 H3C1 HEXA PAFAH2 TOMM5 DCBLD2 LMAN1 NARS1 ATP5ME RPS4X SMIM12 NUCB1 RAB8A CALM1 CHP1 RNMT SCD COA6 DCXR ECHS1 MCM5 NUP50 RARS1 HACD3 NUP153 TMED9 KTN1 PRKCSH CHCHD6 TOR1A HIGD1A EEF1E1 ACOT1 FDFT1 ENY2 SLC7A5 AFDN VWA8 IFI16 GTF2I RPN1 CCDC90B MRPL11 PPA2 NMT1 BSG LOXL4 PRPS2 CCDC51 LIN7C RBX1 EARS2 UBL5 GSTZ1 RTN3 YWHAH CCT5 RAB21 SMCO4 C1QBP MYL6 VDAC3 CDK2 S100A10 PAK2 MT-CO2 SQLE CCT6A ETHE1 COX8A AK4 SND1 PPIA TIMMDC1 CCT4 SQSTM1 XRCC1 TBCA PPIE FLYWCH1 GTF2H3 LBR LYPLAL1 FLOT1 PCCA TUBB4B MYEF2 PTP4A1 AP2S1 HNRNPM PSMA3 CPD ATP5F1D EBNA1BP2 AK2 GDI1 MYDGF COA3 PRKAR2A PARP1 EIF5 NSUN2 ACSF3 CDK1 H1-0 ING2 GLUD1 POLR2F SAR1A CFL1 HNRNPA0 TRA2A RPS9 FEN1 MESD TAF15 RIF1 TWF1 FSTL1 NFIB SRPRB CANX NUTF2 TUBB8B SPCS1 RPS25 MAGOH RPS3 COL12A1 PGRMC2 SNAP23 RPLP1 DDX56 ICMT PYCR2 LAMP1 GGA1 BCAM NRAS OCIAD1 CUL3 COX5A AP2A2 SCPEP1 GABARAP NPLOC4 YBX3 FAR1 CD276 PRPF40A FTSJ3 RPRD1B PRPF31 APOL2 PYCR1 CIAO1 PC MTHFD1 SUGT1 DDX17 RBM25 RPL29 CNN3 ACOT9 MED20 THOC1 TEX10 PSPC1 SNRPB2 PTCD3 MCU NOL10 SNRNP27 RPS5 SUPT4H1 RPL23 RAD21 CRYZ CTSZ MRPL54 SMCHD1 RPS26 NDUFA3 SLC25A1 MOV10 RAD50 RRBP1 KIF4A XTBD1 NSDHL CISD2 MRPL44 TMOD3 SUGP1 NDUFA8 NF1 U2SURP NDUFAF2 MRPL28 PABPC1 HAPLN1 DLST P3H1 APLP2 SUPT5H MYL1 ITGB1 RBM27 NDUFA2 EEA1 KRT17 GFPT1 SRSF9 CYB5B MCCC1 MTA2 BOLA3 WARS1 CPSF6
Column: elife-73913-supp1.xlsx-E_DACone11-Seq_of_unmod_pep-Gene_Name

Genes (18): VIM SNX8 TOMM40 PCBP2 PDIA3 VDAC2 PCBP1 GAPDH ATP5PO MRPL54 VASP LMNA NES HSPD1 CKAP4 SPCS2 FDFT1 TRMT61A
Column: elife-73913-supp4.xlsx-A_List_DAC-modified_peptides-gene_name

Genes (394): PLIN2 HBB TPM4 VCL MYH8 NPM1 TXN RAP1GDS1 RPS23 KPLCE PPIB S100A2 TGM3 TCP1 YWHAG TLN1 GSDME CLIC1 SERPINB4 ERH RPL4 RHOA RPL22 AGL MCM6 PFN1 DLD LDHB IPO7 EEF1B2 PPP2R1A CST4 YWHAB HSPA8 TXNDC5 TFRC LACRT CYB5B SBSN SRRD GSTO1 EFHD2 LRRFIP1 NASP CCT2 MTAP AHNAK CALML3 BAX PSMA1 TUBA1A PSME3 ARHGDIA SPTA1 ANXA5 YWHAZ DHX9 MGAM VIM RPS3 RPS5 RTN1 SPART NONO ATP5F1A CNBP BCCIP UBAP2L PSME1 TPI1 PLIN3 VNN2 PSMB5 SKP1 TKT RPL6 RPL29 MDH2 PRDX2 BRAT1 LGALS7 ID1 YWHAE FANCI SLC7A5 HSPA9 ANXA1 LYZ CCT5 RPS4X CCT6A SYCP1 FASN PLEKHA4 CLTC RANGAP1 RRBP1 HARS1 P4HB RPS2 RPS18 TGM1 FLNB ITGB1 ATP5PB CD81 ACTN1 CSTB ENO1 CFL1 C5orf22 A2ML1 SPRR2E RPL35 CSE1L DLST PPIA PSMD14 TAGLN2 S100A11 ANKRD6 MIF LMNA CALM1 CHN2 GSDMA JCHAIN KPNA2 DCTN2 PRKAR1A FAM47E PCNA FABP5 LTF XPO1 SERPINB3 MAGED1 PCBP1 MAP4 STIP1 NPM3 TOMM70 S100A14 CAPZB DDX5 HNRNPR DSG1 RPS8 TCOF1 SIRAL1 BZW1 MATR3 LGALS1 RACK1 GOT1 GAPDH KCTD8 PLEC PSMB6 IMPDH2 MEGF10 RTN3 RPLP1 CAP1 PRDX1 HNRNPF HSDL1 PRSS3 RTN4 TMX1 HSP90B1 HNRNPK MYL6 SCAMP3 UBA1 CDC42 FAU FLNC LMNB1 HNRNPA3 CAT HAL RPS16 CALB2 HSPA4 APOD HNRNPM KPRP GGCT HNRNPAB PTGES2 POLR2H HNRNPA0 EEF2 TNPO1 MYH9 RPS19 SAP30BP NUMA1 PAICS HSP90AA1 TK1 PKM ACTBL2 ATXN10 HMGB1 CLIC4 SFPQ APOL2 GGH AZGP1 PRDX5 HBA1 RPL18A RABGGTB PIP LDHA IVL CANX ACTB PSMA2 TMSB4X SYNCRIP MTHFD1 GLRX3 VAT1 CCT7 RPL3 SERPINB12 MAGEA4 EEF1G S100A9 CCT4 EIF3B SERPINH1 DMD TXNRD1 RPL12 DMBT1 PGRMC1 HSPD1 CSTA PGD AHCY PSMA4 GLTP C12orf57 RPS14 COX17 WASHC4 DSP DENR HSPB1 ATP1A1 RPL38 DSC1 ARG1 TRAPPC3 CALML5 CHD3 ACTG1 MIEN1 ASPRV1 EEF1D NUCLEOLIN ZW10 IL18 RPL32 RPS3A CTSB TOMM20 PRDX6 CCT8 MAPK1IP1L RPL27 MAGED2 PCLAF KIF11 PDIA6 FSCN1 NCCRP1 CPA4 PPP3R1 EIF2S1 TGM4 CTSD RPL7 S100A6 BLMH TUBB4B TRMT112 ADRM1 CMC4 SULT1C3 FKBP4 GPX4 RPL26 PSME2 RPL9 SCRN1 DPP4 VDAC2 RPSA CHCHD5 PSMA7 PPA1 DTYMK BACH1 ATP5MK KPNB1 RPS25 SEMG1 VNN1 ANXA11 BSDC1 CPQ SIKE1 GSTP1 HNRNPD PGAM1 HNRNPU PA2G4 KIT RANBP1 EZR SERBP1 HCCS RPL27A IMPA2 PLS3 SRRM2 RPS7 PIGR KRT6B GBP1 PDIA3 LCN2 RPL37A S100A7 CASP14 ALDOA GDI2 LCN1 CKAP4 SCGB2A1 JUP SLC25A3 TMOD3 S100A8 PSMD2 UBE2L3 PGK1 MSN HMOX2 CST6 TPM3 MDH1 YWHAQ GANAB RBFOX2 ATP8B2 S100P PKP1 FAH RNH1 HNRNPA2B1 RPL17 PTGR1 GLO1 HSPA5 NAP1L1 ERO1A SFN CP HSP90AB1 VCP LASP1 POF1B TSPYL2 DCD PHGDH IPO5 H4C1 FLNA MAGEE1 ACAT2 RAN AHSA1 DUT HPRT1 BID RPL11 TPT1 TUFT1
Column: elife-73913-supp3.xlsx-S_-DAC_modified_proteins-Gene_names

Paper: PMC9090334
